Paper: PMC11821528 (part 4 of 5)
Gene lists read by software from the paper's tables and supplementary files (Rummagene). Names were converted to human gene symbols, whatever the organism studied; row order is not kept.

Column: 41588_2024_2050_MOESM9_ESM.xlsx-Microglia-Gene
Genes (518): WRN CCDC27 COA4 PTX3 AADAC MANSC4 ANKRD36B EXO1 ZDHHC2 CFAP144 MMEL1 WFDC2 OSBP2 PPFIA1 HS2ST1 NRF1 PITX1 CARD11 ARHGEF16 TAF1D MPST KCNG1 EFHB PLEK2 PGM2L1 CAMKMT ZDHHC14 TNR ZCCHC2 SLC22A15 CHST13 CPEB3 MCUB HLA-DQB2 SAMD10 KLRC2 LYZL1 CHST8 ESRRG ARMC7 LDHAL6B SIRPA OR3A2 NPIPB2 OR7D2 ZNF253 EID1 KCNN4 SPOCD1 TASOR2 TREML4 CFL1 PPP4R1 XPNPEP3 DLG4 C1QA ARL17A SLC2A3 DTNB IGFL4 INTS11 MTUS1 EGF TTLL7 PON3 HLA-B XPO7 IL1RAP HAVCR1 DDX6 LDHC HEPACAM2 DENND4C BRD7 ARMC1 NUP160 PUM1 RBM19 DLX4 GPCPD1 PAX8 NPIPA5 NSG2 TCF19 CHRNA7 SRBD1 SULT6B1 PCED1B ZNF556 ZNF534 DNAJB4 OR7A10 PTPRJ COX20 C1orf94 UNK PIK3C2G ART5 ACVRL1 C2 SEMA4D HEATR5B ZBED4 RHD HLA-DQB1 DOCK8 USP10 METTL24 CREB1 CLEC2L RELA LRRC37A2 RORA DHX15 CAMSAP2 XRN1 C19orf73 NOC4L ADGRL4 COLEC11 CELA2A KLRF2 UBAC1 ARFGEF1 HES5 TRPM2 ZNF667 NIPAL2 TTLL8 NUP50 FAM133B SACK1G CHD5 NBPF11 PDE4B CACUL1 HSD17B2 CSGALNACT2 RASGEF1C ZNF415 FGF9 SIRAL2 PFKL SMIM36 HNF4A FBN2 GSTT2B CACNA1D IL17RB PITPNB SAMD14 ASPRV1 POM121C PIP5K1C GNG7 PLPPR4 MAF CLUL1 CNTN6 CYP27A1 RFFL MYH8 IL11 TPPP2 NLRP4 NCKAP1L ADAMTS12 TLR2 CLIP3 MRPL28 PKDREJ MMP17 NLRP6 DCLK3 BAIAP2L2 ZNF679 PWWP2A TRIB3 WFIKKN2 CCDC78 CLIP1 AGFG1 SLFN5 ARHGEF10 SOHLH1 HPS3 ANXA5 TRIM55 NRGN SYCP2L RNF216 MROH2A HK1 SPATA12 EVI5 PRLHR LRRC3 APIP ANTXR1 PARD6G NANOGNB SLC18A1 ABRACL FOXJ1 NAA20 MSR1 USP53 TEK CELA3B TMEM163 CEND1 VCF1 NID1 PTPN18 MFSD6 SLCO4C1 ABL1 SEC14L3 LY6G6C NPHP4 FCAR MMP20 TSPYL5 ATP5F1A TLE4 ZSCAN23 WFDC3 CRYBA4 BRD10 NSF MAPK1 ESPN PPP4R3B TESK1 COX10 FAM153A MLN CLPTM1L ALOXE3 ADGRD1 MAP3K13 PDE1C CPVL TMEM65 ONECUT2 POU5F1 SLAMF7 HOXD1 TECTB GRIN2D RIMS2 VPS8 ITGA9 DTD1 TRIM66 DNAJB13 ARHGAP22 RXRG PHF23 MYO5B RIBC2 U2AF1 ZNF77 DYNC1H1 CXCL9 E2F6 GJB6 ADAMTS14 NT5C1B ASF1A AHR TOMM20L HNRNPH1 RPEL1 MYB TMEM86A RSRC2 MS4A14 SORT1 CGNL1 TMEM8B BTNL2 GLIPR1L2 DDX60L SMIM22 GOLGA3 CPT1A RGPD8 ACADL MTMR14 RUFY1 DGAT1 XRRA1 CBLN3 FAM3B ETS2 LSP1 OTOP3 SAXO2 SNW1 SH2D1B ITGA2 PKDCC NDFIP1 MON2 SMAD1 SLC39A11 SLC17A1 BEND6 GJA5 SMIM35 PRDX6 BACH1 PAQR6 RAB4A AK4 CSNK2B MYOM3 VCAM1 CHMP5 SNX2 C8A PTDSS1 BEST4 HECTD2 PPP2R2A MYO15B SDCCAG8 APOBEC3G PIAS2 MSH4 NSUN2 ZC3H7A GNAT3 TBX4 NHERF4 GSR CNOT10 TMPRSS4 ABCA6 TSPAN4 PICALM LRRC4C NCR3 LAIR1 RORC SPACA3 SIGLECL1 PWP2 GRK7 SLTM TSGA13 SLC15A3 TRIM63 GSTM5 BCL2L14 HLA-DOB ESCO2 CYP11A1 KLHL36 SLC22A25 DESI2 CDH13 NAT16 NUTM2D COL17A1 ZBTB12 C12orf42 HLA-A ST8SIA2 ZNF773 CDC42SE1 IFNGR2 TBX15 IDH3A MLYCD GJA10 FKTN AUTS2 SOX7 SDHAF4 TSLIG3B CCL25 SRD5A2 SERPINB6 LRCH1 VWC2 GPR12 PSMG2 TH BIRC7 PVALEF NPAS3 FBXO36 ZNF280A HSD17B13 JAZF1 CACNB2 SUCLG1 BTN3A2 CD4 RNF150 ZDHHC11B DLEU7 ZNF714 IRF2 SEL1L MTMR10 GNLY KANSL1 UGT2B17 FHAD1 USP40 MUC22 TRRAP ZFP57 NYNRIN DST MTNAP1 STK10 ZNF862 CRX DRC8 RPE65 HLA-DMA GJB4 SRSF11 ZNF257 TRAK2 CASS4 GSTM1 ADNP LAMB4 PIK3C3 PLGRKT TBC1D12 BARX2 SMC3 CORIN C16orf78 PDIA4 TMEM233 MINDY2 CLMB LURAP1L FBXO9 YKT6 LMO1 TGM4 MCF2L TMEM168 NBPF26 CD300LG TEX10 NMBR MYLK2 ANGPTL6 DMRT2 SLC2A7 DERL2 EDAR EXOC2 ERICH1 ZNF454 PLA2G4E PIP5K1A SLC47A1 KCNMA1 NBPF3 SLC5A3 FKBP8 CFAP45 RPS18 DNAAF1 PKIG SIRPB2 DPH5 FCHSD1 ERVH48-1 M6PR SPRTN CCDC122 ZNF215 HSPB8 NAV3 RAPGEF1 CATSPERD EDC3 XKR9 MSX2 AGTR1 APBB2 GNAQ PTPN14 CNTROB HLA-DRB5 SPARC ARPC5L MDK EPS8L1 BTBD17 ADAM12 STARD6 PCNX1 CNTLN ALX4 RANBP17 CLEC19A PRMT2 PDXK ATP13A4 MAML2 SLC2A9 MYOM2 MYCBPAP ZNF410 MAB21L2 ABHD17B

Column: 41588_2024_2050_MOESM9_ESM.xlsx-Oligodendrocytes-Gene
Genes (2090): SMIM22 COPB2 CCDC163 FAM194C ENDOV CRB1 RPN2 UBA2 SERTAD4 CENPV PPFIA2 URM1 SPTY2D1 FAM171B CR1 SULT1A2 OIP5 PPIF KIAA1614 KIF19 CREB5 RNF141 HLA-DQA1 RPN1 TIMP2 SERPINB11 WDR6 CCDC15 PTBP2 STX7 APBB2 MSX2 ODF2L YIPF1 PSPH PLXNB2 PDE7A ZNF667 SLC30A8 WNT8B TBC1D3D ZCCHC17 LILRB5 BRD3 CDON CRB3 FAM167A ACAP1 ADAMTS8 CERS5 ADCY10 ZNF385C ART5 CCDC89 ABCA9 RHCE MAP2K2 NAT2 ATP5F1E NDST3 CFAP97 SLC25A24 PCMTD1 WDFY2 PPP1R9B NEB LASP1NB MAP1LC3C TARM1 NKG7 HPCAL1 FAM193B PCDHA6 AGPAT5 SPMIP6 TWIST1 GLB1L3 P2RY11 SRA1 SH2B1 TRIOBP OSGEP HSPA14 ZNF766 PSMA4 XRRA1 SLC67A1 CASKIN1 KRT39 STIM1 ASAH1 RGS14 CPSF7 CHAF1A ZNF660 EXTL3 GSTA4 KCNA4 OTUD7A WASF1 SMG7 COL3A1 ART3 PAX8 ZSWIM5 FKBP1B ECHDC2 ZDHHC4 STX6 IRX2 MFGE8 IL31RA OR7D2 PLAGL1 TPM1 ALKBH1 CADM3 MSRA SFPQ WIPI2 RCVRN INTS10 GALNT13 DHFR2 NOB1 GNPTAB DDX59 ATP10B TFB1M ERCC1 DSEL LTBR FAM221A OR1E1 PALLD SUGCT CEPT1 RNF217 DPM2 TMEM132C WASHC4 CDH13 IRAK3 CLRN1 CTBP1 ZNF334 ZFP2 HIC1 LRRC75B TEAD4 NOM1 NUP93 ALG8 OR56A4 MPP2 PNMA8A TPSB2 TTYH1 PIWIL4 FOXN2 ROR1 AGTRAP SOX6 NPAS1 CSTF1 SHANK3 SKA2 FILIP1 CEP192 ELOB ADAMTSL5 RABEP1 UBAP2L NLRP14 SOWAHC ARNT COL5A1 ZNF341 SIGIRR DIS3L DRD3 EN1 ERI1 PZP PGM1 BCAS4 EFHC1 ESPNL GTF3C4 PCCB CTR9 MAP1LC3A SMCO4 WIPF2 CACNA2D4 LIAT1 PLEKHG3 CD82 TMEM167B SFI1 CAST DAAM2 MCCC2 TMEM208 CRYZ SLC27A5 CDH24 U2AF1 CPA5 PKIB NDUFS2 RUNX1 HLA-DOB GYPA MPO WDR18 P2RX7 P3H3 VLDLR DRICH1 LRRC8E CHMP4A SMARCC1 KCNE1 TRAPPC12 SLC9C1 MAPK6 PEX19 CLEC18C SLC22A15 EOGT PSORS1C1 MFSD12 LSM7 IFT27 C4orf50 CBS COPE TPGS2 RABEP2 STARD13 PDE9A ERN2 MTNAP1 DCDC2C PKP4 PDE6A KIDINS220 RUNX2 IL12A SPATC1L NUTM2B LTBP3 CNDP1 TRAF3IP2 TLL1 GALNT1 TNFRSF11A TOR4A WDR11 LNX2 PM20D1 KLK5 MICA ATP9B XPA LAT2 XYLT1 CYP4V2 PPIP5K2 MPL ITGA11 ATP6V1C2 NDST1 METTL8 LATS1 KCNS3 EFHB SORBS3 OR2L3 AHCTF1 ZNF177 C1QTNF7 PAQR4 CLDN14 MDM4 STK31 PRAG1 SNRNP40 ULBP2 KHDC1 HEATR1 NPIPB12 GPR180 OPA3 TBC1D2 LDHB ARHGAP42 MORN3 CDH2 NINL PATE4 TAF1B NDUFB10 DNA2 ZNF175 SRSF9 OR1I1 POGLUT1 RINT1 TACR3 VSIG10 TEFM PPA1 SETD9 KNOP1 DNAJA3 RANBP9 UMODL1 GNG11 SYNE4 BMP8B PHLPP2 ZNF669 BMF ZNF547 ZNF514 EVI5L QTGAL MRE11 CDK10 PPP1R12B ISOC2 RDH13 RMDN1 FMN1 CCDC32 STXBP6 SRL TMEM177 ELF2 CLPP TMPRSS11D GLIPR2 UPK1A ATP2C2 OR52I1 NPTX2 ACSBG1 ASNSD1 CNKSR1 DISP2 IRF1 TTC17 SPATA7 B3GALT5 PAXBP1 ACTRT3 ZNF404 NSUN6 ZNF429 TRDMT1 TACC2 TREM1 CRYBB3 MOAP1 PTGDR MYH2 MAP3K19 PHF21B NEGR1 CEP70 CCNJL MOB2 ZNF18 TIMM44 TOGARAM2 ASCL2 GALR3 GLB1L2 ARSI PTPRQ PAM HSD17B8 SIRAL2 ATP23 CD300E ZNF320 TBCB KAT2B C15orf40 ANKS6 SRD5A3 SMPDL3A ZCWPW1 BBS9 LARP6 THNSL2 MAPK11 REPIN1 NDUFAB1 DCTN5 MTERF3 RBM11 NAGA DUSP1 ATP5IF1 MGMT TRIM4 AFG2B CLSTN2 CIMAP1D DHRS1 FAM174B GRIN2A C9orf72 USP40 KCNAB1 SLC35E2B TMEM63B GALNT9 C2orf78 CTTN TEX2 USP36 MICAL3 EFTUD2 TTC3 IL5 BBS4 CD70 LACC1 NAXD KHDRBS2 ALDH8A1 IFITM1 DACT2 ZIK1 SLC25A18 MRPS34 ZFYVE19 MPC2 EMSY ASF1B HELB AMIGO1 SNX3 EXTL1 RASL10B OAT HBP1 MRPS33 SGO2 EIF2AK4 CREG1 FBXO3 LRRFIP2 MGRN1 WDR31 GHRL FOXP1 TTLL1 GABRR2 LONRF1 HAGH FABP12 ZDHHC21 CDH4 OR2L5 MAP3K13 GATM SLC8A3 UNC13D SEC14L6 COL18A1 TIMM9 RPRD1B CYP3A7 OGFRL1 TBC1D31 SLIT2 TMEM260 JAM2 SIN3A YEATS4 CAPS VSIG8 LSP1 ADAM15 ZC3HAV1L NSF NFE2L2 CYP4F11 TAF1C USP6 PLPPR3 LZTFL1 ITPR2 SLC16A8 MSANTD1 RWDD3 ZNF418 SHC2 CARD11 ARL14EP CATSPER3 MYT1L ZNF229 ZNF100 YJU2 UROC1 ZNF189 TRIM35 EXOSC1 GNPAT SH3RF3 CENPO ITIH4 KNSTRN QPRT SERPINB1 RPS6KA5 SUPV3L1 CELSR3 MRPS6 F2RL2 TLR4 LGALS3 GOLT1B LSG1 PYROXD1 DIO1 NPIPB13 TPO C1QTNF9 GSK3B RRP1 MYO1A LLGL1 WNT2 AKAP3 UBR2 CNTNAP3 VSIR MASTL BLOC1S2 CPXM2 GALNT14 HSD17B13 NADSYN1 ABHD5 SMARCB1 WBP2NL GSTM5 GPR27 PPP1R14B MCFD2 C2orf72 HELQ ZNF718 NAV3 SNPH KHNYN ARL15 AQR TNIK TRIM44 HS3ST3A1 A3GALT2 GOLGA3 HTR3A CCDC92 FBXO32 POLE3 CEP164 AGMO KCNIP2 LIPC GREM1 TMEM232 ADAMTS14 RAB6C ESRRG LAIR2 LIPF PDE2A AKAP7 PSCA CDK5R2 SERP2 TOP2A NUBPL TRPC6 IGHMBP2 CCL16 LSR MPPE1 CEBPZOS GINM1 TMEM44 GZMK NELFA ARRDC2 SLC39A8 ZNF697 RNASEK SLC3A1 FOXJ1 C5orf47 MT4 TXNL4B APOL1 MEX3D TMEM108 MINDY2 KLRF2 TAF9 INSM2 SH2D6 MSX1 MAP3K10 NGLY1 OR11H4 NTN4 UBAP1L POLR1A CPSF1 TIAM2 NTNG1 ERGIC2 SMUG1 ZNF512B SCART1 MAN2C1 COL8A1 LRRC8B NRXN3 ZSCAN5A ADGRE1 SPSB2 SLC49A3 MTF2 TNFSF10 METTL2B CBR3 OSBP2 FAM184B ZFP28 PTN UPK1B SLC22A23 MOXD1 RHD BTN3A2 CCNO IGSF3 SLC44A2 OXR1 HLA-A TMEM158 TRIM66 SLC25A25 POLI VRK3 SCAPER DHCR24 TCF12 NEK1 INSIG1 ADGRL3 PDPK1 ECI2 ZNF415 GTF2H1 LRIG1 MAD2L2 TRIM26 ZNF304 FAM81B PLA2G2D ZCCHC8 CLEC2A HSD17B7 IFIT1 FBXO7 NBPF26 ZNF589 GNA14 MTFR1 PRKD2 GPSM2 TBXA2R KANSL1 ECHDC3 PSG2 UTP20 TDRD15 ST8SIA2 LBH CDC20 C5AR1 XRCC5 PGAP1 MET PLA2G12A N4BP2 PANK2 SLC35B4 SNX16 CDKN2A ANKRD24 FCRL2 PIGF POLR3G TKT DRC4 ULK4 SLC44A5 STAM MGAM BIN3 ZNF208 SEC63 VTI1B CES1 NKX2-1 NECTIN3 HFM1 SPATS2 PPIE NPPC NTN1 TMEM134 CPM CDAN1 ZNF343 C2CD4C CFL2 PODNL1 PICK1 NPDC1 C2orf76 ITLN1 DNAJC15 ATG9B TMEM176A POC5 PDIA2 ZIC5 TMEM201 MCOLN3 DRAXIN GP6 TIPRL AGBL3 NAPG PPP1R21 DDX4 RAET1G PRPSAP2 HDHD3 NOX4 ZNF74 GXYLT2 PDPN SLC10A2 URB1 APPL2 RIPOR2 STX19 LRRC4B PYGB JAKMIP3 TBC1D9B SCARB2 SLC4A7 CDH6 ARHGAP26 ANO7 OR2M2 COLEC11 FAM187B CTNNAL1 MEAK7 CLCN2 ROGDI PBK STK32B NTM NMUR2 ZNF93 CCDC3 MGAT4D USP10 LHFPL6 PSG11 CLTCL1 ZNF519 ZNF716 PACRG ERI3 TMEM229A IRS2 MAPK12 MYRFL RPS26 ZNF136 SLC25A46 PGM2 RBP1 AGA IPO11 APMAP RWDD2B PRPSAP1 ADIPOR2 RP1L1 MRPS22 HLA-DRB1 CAV2 AKR1C2 CRIM1 LTB4R2 CCDC82 NUMBL TGFBR2 ZNF701 AQP10 HSPA2 CIMIP6 ANKRD36 RAPH1 TCF7L2 NDUFA11 ARRDC5 FRS2 IGFL2 S100A13 FAM135B IL22RA2 MPPED1 ZNF76 DPP6 RIMKLA FIBCD1 CCDC77 KIRREL3 PPP4R4 SGSM1 S100B SUPT3H FOCAD SMYD2 SLFN5 GPRC5D YES1 SLX4 KLRC2 ARL14EPL PDXDC1 TST NEU3 NEK11 HLCS RMND1 STC2 SLC27A1 SOCS6 NQO2 SPATA20 GBF1 RPS6KA2 CDO1 ADA2 NPIPB9 CEP104 DACH1 SRD5A1 COL16A1 SPINK4 LSM6 CAPN8 DPYSL5 ZNF385D UFD1 TOP2B NFATC2IP YLPM1 FMO1 KCNMB2 HLA-C DHDDS KDM4B CHSY3 PTPRH DPPA2 HSD17B4 NAALAD2 CPSF6 CABCOCO1 XXYLT1 CACNG7 IFI30 AHRR ZNF726 CHMP7 TSC2 FBXO9 ALDH7A1 KIF16B TMEM171 SPTBN4 GRM7 SCARA5 METTL27 C1QTNF4 CACNA1C FAM193A MTRF1L SLC9C2 GAA FUT3 LDLR ZDHHC14 PURG ANKK1 SLC38A9 LRP5 TMEM184C OVCH1 F11R LDHAL6B POLDIP3 FAM90A26 CACNA1E CCDC83 SCUBE2 MCAT HEBP2 TMEM98 MFSD2A DNAAF3 MAP3K1 TRIM67 ABCA6 ADAM17 BAZ1A HADHA CCDC28A CERCAM STX2 PPP2R2B SELL SLC35D4 ZNF566 SLCO6A1 GBP7 BTBD16 ST3GAL5 ASPHD1 ITGB3BP HLA-DQB1 IQCN SGIP1 CCDC78 PTPN13 GOLGA6L9 OR2L13 BEND5 OR4D1 CFHR5 ASTN2 PCP4 NFE2L1 FCRL6 CCDC66 ATP8A2 GSTM3 ADAMTS7 HLA-B LDB2 ANXA13 ABCF2 POLR2I HAGHL FRRS1L COG6 EPS15L1 COL6A3 BATF3 SLC29A3 BAIAP2L2 PCNX1 COL11A1 SLC25A41 DCDC2 RDH10 DDX27 GRID2 ACSM1 DLG1 DUOXA1 LINS1 AMPD3 LRRTM4 CSGALNACT2 RNF19B UCN3 POLR2D SERPINI1 ZSCAN31 TUBGCP2 ECM2 PDE1A TMEM50B HMGCL FAT1 SERHL2 C11orf16 PATZ1 PIGB MSH6 KCNV2 SLC16A14 DNAH9 ZNF765 ZNF423 ANKRD45 UGGT2 DRC10 HEPACAM PRKAG3 SERPINB9 ACYP2 CLIP4 UPF3A BLOC1S3 STPG4 CASP9 GLIPR1 GLP1R STMN4 MTMR7 TMEM220 CSRP3 ATG10 VPS13C LAX1 DAB1 THBS2 CDC42EP1 TRMT10B ARFIP1 CHPT1 TAF7 ZDHHC20 MYOM3 SECISBP2 WHRN SPMIP11 COBLL1 ST3GAL4 PDIA4 TMPRSS5 GAL SLC36A1 PARD3B L3MBTL1 UBE2E2 CD69 KLF3 CASS4 KIF3A POLR1B ZBTB32 PATE2 SEC16B LRRC37A LCOR IQCB1 FLYWCH1 MMP26 CDSN TARBP2 PRIM2 ZNF500 TMEM250 GOLGA6L2 DIMT1 TENM4 BAG5 PPP2R1B KCNK16 EEF2K TMEM184B FJX1 GTF2IRD2B FYCO1 PCDHA9 SEMA5A KRT83 MARK3 TAS2R3 MIA3 PLCZ1 OR13C4 PPT1 TMEM45A TRPM1 GBP2 NMI RRP7A CACNB2 PRELID1 FCER1G DPH1 RAMP1 OGFOD3 B3GLCT NALCN C11orf52 PIGN NUP62 ESYT3 OR13C9 GRK3 TMEM39A LYSMD4 GULP1 RTP4 ERMAP METTL24 YBEY NAV1 ATE1 SFXN4 POLR2F RIPK4 VPS53 FAM20C MPDU1 SERPINC1 GAS2 ENOSF1 F11 OR2AK2 DFFB ZAP70 USP6NL VAMP8 GAL3ST2 ATXN1 NIPA1 FAM120AOS COL28A1 MAPK9 SCGB1D2 NFE2L3 TNPO1 HBD EPB41L4A SCRG1 NPY2R SVIL NARS2 CALU RBM6 UHRF1 ADGRL1 UQCC6 INTS13 DYNC1LI1 PRKCA MPP3 IGSF10 MCOLN2 CBARP GTSF1 EPHA10 DBF4B OR2A12 NXPH3 MXRA7 DIS3L2 ARPC5L SCPEP1 PLEKHM1 SNX8 GSE1 FOXO1 SBK1 DCUN1D2 ASIP TBC1D16 TTC28 PFDN6 LSS ADAMTS18 IMMT SYNGR1 PHACTR4 PLD3 FAM110B CD46 ACSM2B SIPA1L3 KLK10 FCER1A NEIL2 ADAMTS5 PKP2 ALDH3B2 CSF3 EXOSC6 IYD RPIA ATP1B1 BAALC ARHGEF10 ECT2L DMTF1 TAF4B PDK1 SOX15 BHLHA9 PCMTD2 COL4A2 SLC7A6OS PLEKHH2 ADAT3 ZNF534 MRPL18 MTMR6 SHF PHACTR1 GSDME TUBB2B SMC2 TYRP1 ADCY3 INVS ARHGAP27 USP44 VARS2 TTC4 RPL36 ZC2HC1C TRIM68 CFAP54 FAM149A MAST4 ZNF28 INTS12 ZSCAN18 DNAJB4 PON3 CPNE8 MRTFA ADAMTSL3 PDHX NENF PNPLA1 MATN2 CR1L CDC14A SRF EPB41L4B TAPT1 FBXL12 H6PD CLCN7 CCDC149 SAP30 SNTN C19orf18 GPC6 LRRC37A2 MDGA1 MYO7A METTL18 ABCC12 LTBP1 RANBP17 SLC13A4 MRPL41 TECPR2 AK7 PREX2 UQCRB MLKL PACSIN2 TSPAN11 NUDT12 ELOC UBQLN4 CDH23 FXYD3 PIGX C1GALT1 NUP210L ANGEL1 ATPAF2 FABP1 CX3CL1 FAT2 AAK1 MYH11 NDUFA3 NOMO1 KLF12 TDRD6 ZGPAT RBM43 PRKD3 RALGAPB CRTAP TMEM140 U2SURP ITGAV MRPL39 ASPN TENT5B HILPDA WASHC3 ANKRD7 ABCD3 SMOC1 PTGES CREB3L3 ATP5MC2 AIDA KCTD13 CASP6 CFAP65 TK1 DCPH1 EFHD1 GSG1L2 AKIRIN1 PCM1 SMIM1 ENGASE KANK4 RCBTB1 TDRD1 ZNF446 MFSD8 STEAP1B ANKRD18A ADHFE1 MYOM2 AK3 RAB27A TIPARP C4orf33 OSBPL11 ELOVL5 OAF TRIM73 UTP23 IP6K3 PI16 APP ICOSLG SNAPC1 FABP3 CEP128 FLNB STPG1 OR2T1 ZNF793 NXNL1 CD38 FTCDNL1 TMEM125 SPTBN1 ACSBG2 DRD2 C16orf89 DHRS4L2 CTSO GLDN FGD4 NEURL4 B3GALNT2 INMT SESTD1 MTHFD1 PPP6R2 VAMP4 NPIPB2 EPHB4 AGTR1 ACP7 ZP3 MAPDA FBXO15 TULP3 GLIPR1L2 ZKSCAN8 COX7A2L LIME1 TMEM156 OTUB2 RTP5 ASAP2 ZBTB20 TMEM181 KIAA1958 ZNF561 KCNMB4 RFWD3 PPFIBP1 ZBTB44 CASP7 BLOC1S6 DOP1A CALN1 NEDD4 C2orf42 HABP2 TAL1 OR7C1 PEX6 POMGNT1 SPATA31G1 INSR SLC1A5 TMC6 FFAR1 MMP24OS CCDC122 LCORL STRBP CXCL13 SV2B NSUN2 ALKAL2 GPR26 GALNT6 IGFBP5 GAR1 ERGIC3 ARFGEF2 NF1 CAPN11 HLA-DMB TMEM132B CLMB RSPH10B2 MED4 NIPAL3 COL11A2 SLC28A2 PPP4R2 CFAP126 GRID2IP KIAA1549 SYNE2 XRCC2 BACE2 GSPT1 POMZP3 RGS7 TUBB4B ARL17A HSDL2 CLN8 CENPP CLTB ZNF880 RAB22A TTC7B HBS1L IL17RA IDI2 MAGI2 ONECUT1 ZNF813 ZNF451 MTUS1 MRPS18C TMEM179 NME4 PITPNM2 SPRY4 AOAH EPB41L2 FSCN2 CDH20 DEFB1 STMP1 LDLRAP1 RNF17 APOLD1 TENT4A NFATC1 SORCS2 CGN CAVIN4 INAFM1 ODAPH KIAA0930 CCNYL1 LAMA2 ACOT1 JUP KLHL21 DNASE2 PPOX SCARB1 SLC68A1 KLHDC4 DPYSL4 INPP1 OR13C5 METTL15 SRPRB CEP85 GLB1 ZFAND1 KCNQ3 SHISA4 OTUB1 SNAP91 SDC3 BSX PPFIBP2 RCCD1 ADGRB3 RHOBTB1 WIPF1 RALY ORC2 WFS1 ATF6B HLA-E P4HB AURKC CWF19L1 ELP2 DEMA1 FNDC10 C17orf100 GFM1 ARIH1 DSCC1 RBMS1 RABGGTA GSTO2 POM121C PDE6D ST8SIA6 JPH1 AVEN PNLIPRP3 SF3B2 CLEC18A LENG8 ZNF213 NMRAL1 CCDC85C KCND3 PDE1C KRTAP5-11 CLHC1 CDYL KCNJ5 ZFYVE28 PFKL CSNK2A2IP NRDE2 TMEM254 UTP4 PSD3 ACER3 RABL2A SPINK5 SEC14L1 PAEP HOGA1 PTPN12 DNAL4 SYT9 TMEM126B C5orf63 NEIL3 EFNA1 FTCD SYNM HDHD5 SEMA5B NBPF3 CEBPZ COL23A1 ALX3 MCF2L CNTN3 UGGT1 SFTA2 C1orf52 RTP1 CARM1 ABHD13 DNTT CSMD1 TMEM131L EYA4 ANKRD61 ZSCAN10 CLEC14A MSH4 WDSUB1 ZP2 RGPD8 KLRG2 OR2M4 FAAP100 PRSS55 HIBADH ZNF629 WFDC10B PSG9 DEPTOR EIF4E3 C11orf21 XKR9 ZNF808 PSG6 RBFOX1 RORA CAMK2N1 OR4F15 GALNT3 RAPGEF3 GLO1 TALDO1 KRT10 INPP4B EGLN1 NUP85 TRPC7 DPYD PTPRC ASB5 OR7A17 SLC35A4 CDA ARF1 ZNF562 PXYLP1 OR2L2 HP ETFB CTSK CADM2 ADAM12 PTPN1 TRAK1 ATP8A1 AKR1C3 NMNAT3 PLCH2 CLNS1A UNC45A CPQ ABCC4 NR1I2 ZNF280A SH3BP4 LDLRAD3 ELOVL7 CMTM4 CKAP2 NBEA CYB5A F13B C1orf174 ZNF257 D2HGDH AIFM2 CCNB1IP1 ASPDH HEY2 CNTROB NPIPA5 SLC35E3 FKBP4 CHRNA5 AGPAT2 UBE2G2 PTPRM ANKRD44 SAXO6 SLC7A14 PPFIA1 GAN AATF ATAD2 EMC1 TDRD9 TBC1D17 HEYL ESYT2 GAP43 SYT14 USP13 TTC23 CEP41 SRPK1 ELAC2 PILRB TMC2 PHF14 ATP4A TRHDE SLC4A8 KAT2A ARG2 LY6K LPIN1 RAD17 OR2M3 PRSS57 ALDH1L2 WFIKKN1 LRRC56 ARHGEF28 CCDC7 ARPC2 C11orf24 ATP9A KLF2 TMEM88 HIBCH APTX DRC8 PTH MAEL DDI2 OVGP1 MPDZ CHRNB4 NCOR1 CXXC1 PSG5 AGT ADAM10 QDPR SLC39A9 C20orf96 MAF ZNF34 CABLES2 LY6G5C WDR27 GPS2 ANKRD54 SNX29 TRIM31 CNBD1 SMAD5 TECTA RAPGEF5 CCZ1B DCPS DNAJC28 TRIM34 ACAA2 TMEM132D MEIS1 CENPC VSX1 DONSON ZNF160 CLDN9 ACTR1B ERBB4 SACK1A DYNAP CIB4 SIGLEC8 ECPAS KEAP1 PAG1 SP5 ZNF496 FUT1 ZNF600 OR2T6 RSBN1L KCNK1 NUMB CEP152 LIN7C FRMD4A ELOVL6 LHX6 GPD1 BTN2A1 ADGRE2 C3AR1 NUDT16L1 SNX19 MYO5A SV2A NOTCH3 CYP2D6 LRRIQ3 PNPT1 LURAP1L CKAP4 KIF25 ZNF841 PPM1E TRPV4 TNFRSF17 CNR2 CNPPD1 FNDC7 HLF KLHL24 ADAMTS2 CFAP184 FBXL5 CCL4L2 SNRPN CLYBL PLA2G7 GMPPB GTF2H3 KCTD1 PRSS12 SH3RF1 SH3GLB2 LRRC34 GGN HLA-DRB5 NUSAP1 ALG1L2 FAM131C TIAM1 SPART LCN1 CARD19 ATP6V1G1 PRICKLE4 BRD1 TEPSIN LSM14A CAV1 MTCL1 CRYM XYLT2 TRIM2 AVPI1 RAB31 FGFR4 COX17 UQCRHL NLGN2 APIP ZNF502 GCLC SERGEF ZNF846 COL14A1 ERICH2 FUBP3 MIMS2 ATG7 ABCA8 CTSA EFCAB13 EEF1AKMT2 DDT EBPL SDC4 MYO1H FGD6 WWP2 SEMA3A ACRV1 TMPRSS11A SETD3 CAPN1 DACT1 KIAA0753 GRHPR RGS8 LACTB NPAP1 NLRP12 PRB1 BIRC3 LIMD1 ETFDH ABCA1 GALNT2 CDADC1 ACADVL VPS9D1 PAIP2B NPHP4 MMP24 ACTN4 CEACAM6 LLPH KLKB1 CENPT DCLK3 ABCC5 SBF2 PRDM8 RIOK1 TNFRSF10D ASGR1 MAN2B1 NKAIN1 DNASE1L2 ARHGEF3 CDC7 PINK1 PWP2 DDO GPR137 P2RY1 SLC47A2 PPP1R10 PLGLB2 TBCA ZNF226 PSMB5 RFK CYP8B1 PLAC8 PANK4 ACCS TMEM37 MOB3B ERC2 ZNF347 IBTK KLRD1 KRT40 MC2R TXNRD1 CDH1 C8orf89 NMRK1 DNAH6 DNAH17 LSM3 NAPRT MALRD1 C12orf60 RSPH4A NHLRC3 KAT14 FOXP4 NOTCH1 GTF2H2 CYP2C18 PANK3 CHRM5 SETD4 CCDC146 HEATR3 AFDN NANOGP8 CALCR PRR22 MPP7 CAPN14 TNKS TRIM5 TPH2 VAV1 BCHE NCMAP FOXRED1 APOD CSRNP3 NCOA7 FUT2 NCAPH2 GUCY2C EYS KRT81 TMOD1 CARS2 HLA-DMA CYP4X1 SPOCK2 ABLIM3 C16orf46 SEMA4G YPEL3 FAM124A SHTN1 NECTIN1 KLRC1 PSG1 SEC61A2 RMDN2 DEAF1 GPR176 LRP1B FAM131B MAPK4 APOL4 CIAO3 SPC25 RSPO4 SPIRE2 SAXO2 ANO2 RCOR1 MPZ CENPQ GALNT18 ZNF114 GPR39 PRMT6 UBE2Z LRRC8A KCNK6 SLC22A11 CTSS HPR SP110 DDX11 SNED1 FBXO27 WDFY1 POU2F3 MANEA CELSR2 MRI1 CAMK1D MC4R TTC12 RAB37 FAM163A DUS3L SUMF1 KIF15 ZNF484 SLC25A33 RPUSD4 ZNF30 ITFG2 PHACTR2 TM2D3 RETREG3 ZSCAN23 TCF19 PDCD1LG2 CDH10 ADGRE5 CYBRD1 ZNF470 CCDC187 IL1A LDHC MAPRE2 DDX25 ME1 CERS6 CRYBB2 MRPL23 EHD3 SNAI1 HMOX1 SLC6A6 MFHAS1 MED30 TXNDC15 LSAMP YBX2 S100A8 OLFM1 FN3K CAMK2A CENPK LUZP1 FNDC11 IQSEC1 CAPN3 EIF4E2

Column: 41588_2024_2050_MOESM9_ESM.xlsx-OPCs-Gene
Genes (753): CLEC18C SMDT1 PEAK1 MARCOL ROR2 TSTD2 CAMTA2 CHMP4C KCNA7 QPRT CNKSR1 XAF1 LRGUK BPI RPL41 STK11 CCDC163 RAPGEF5 DKK3 PKDCC HLA-DMA ING1 NKAIN4 SLC44A5 PABPC1L GHR LRRC37A PPIL6 AKR1C1 PRR27 PPP2R5C MGRN1 DEFB134 GPNMB EHBP1 ZNF804B RNF144A CBR4 MAP2K6 EXOSC6 IGHMBP2 PLEKHM3 EVI2A TBC1D3D GDF3 MEFV ARHGAP40 PDE4C TTC3 USP6 NBPF26 PLCB2 KANSL1 HMGN3 OR7D2 DCT NSUN2 NOL8 RFWD3 RIBC2 TBCK ZNF534 TSBP1 GFOD2 SEMA3E FSHR ASB5 COL19A1 WWOX NUDT18 KIAA0513 PLD5 TRIM66 MYOM2 RHD RINT1 OLA1 ERV3-1 KCTD2 STK32A SP140L C16orf46 FOXN2 PAMR1 GALNT7 NPL C19orf25 ITGB3BP ALG11 ZNF766 AKAP12 RPS11 CASP14 TMEM88 C22orf15 UPK3A ITFG2 H6PD ALOX5 HECTD4 AGTR1 TMEM33 SYNRG PCDHB7 DST TSPOAP1 APC2 UROS CLEC1A USP31 IRS1 INSYN2B TNFSF14 GNA14 DAP CAPRIN2 TUBGCP6 EHD4 RGPD8 KXD1 SIRAL2 SLC36A1 MLN PHLPP1 CTSO TMEM50B APIP SLC17A9 KDELR1 GRWD1 C1GALT1 PRICKLE1 HRG SGMS1 C9orf152 HSD17B13 HLA-B TCF19 MIDN TMEM86B TROAP PEX5L STC2 TTC23 PXK EFCAB13 TMEM176B KDSR LRIF1 PCDH17 PPARG KCNMA1 LRG1 EVI5L ADAMTS7 ATM MPC1 DENND1B PCDHA9 TLDC2 NLRP9 DDX20 MPLKIP AANAT MAP2K4 LHCGR ZNF343 MFGE8 ZFP57 LDLRAD3 FGL1 HAGHL LYSMD4 MRPL40 FMO5 MAP1LC3C ARRB2 ADNP2 CLEC2A NEDD9 BMPR1A MLPH EMILIN3 RGR SGCG BMP8A RSPO4 USP22 FAM53A ITSN2 OR2L5 SRL STMP1 SHISA9 EFNB2 ADGRG1 SEMA3D ZNF257 NSA2 GLIS3 ATAD2B PLEKHH3 USP44 ARL17A TMED3 FLYWCH2 OSGIN1 ATMIN DDR2 APOLD1 LRRFIP1 TMEM63B ANKRD26 PRIMPOL KCNQ4 ATP2B4 CDSN TRPC1 TTLL1 UHRF2 FBXO9 SCN2B MGAT1 CYSLTR2 ATP13A3 CLEC4C STRBP ACCS PACRGL CORO2A PITPNB EMC8 IFITM3 ARL14EP STEAP3 SMAD9 CHD1L PHIP MAN2B2 GALR1 TAGLN3 TMEM39A TNPO1 CSTB NTF3 RPN1 HBS1L TOX3 MYRFL TLR1 PYGO1 CDCA8 MAEL BTN3A2 RRP15 UNC93A MCPH1 PATE2 CEP83 CCSER1 MOV10 UPF3A RUFY4 KCNJ6 CEACAM20 ITPR2 SLC2A6 HPR FNDC10 TM6SF2 ICE2 PEF1 DHFR2 CCDC122 DHCR24 AKR1C2 LRRC57 HP RRP7A OR52K1 CFAP74 GOLGA6L9 ZNF100 RTN1 CXCR2 PTPRJ AGO4 CNN2 LRRC52 EPHA5 DHCR7 ZHX2 NID2 ZNF232 PSPN CD96 PLGLB2 XRRA1 CLDN22 CCDC175 MCAT SELENOK CHPT1 PYROXD2 FLOT1 STX4 ZNF436 TTLL6 DSCC1 WDR7 MAP4K4 ZBTB47 TNFRSF13C PTGIS LRRC37A2 RGS9 ATF2 NTSR1 EFHB TMEM220 CERS4 NARF PRKCA PRRC2C CEP164 KATNAL1 OR2T6 IGFBPL1 TRMT1 RAPGEF3 CTNNAL1 DZIP3 CDK17 FAT2 SLC35F3 MS4A3 MBIP LYZL1 POMZP3 TDP1 ART3 HP1BP3 PPIP5K2 FASN CD6 MYO1E PCDHGB1 RIC3 FBXO16 NMRK1 KCTD20 HDHD3 AGBL1 LIAT1 SPTBN5 OR4E2 LMBRD1 ABLIM1 ATG10 TGM4 IRAK1BP1 RFK NME9 RAC2 FCAR SNX19 CABLES2 QSOX2 CSDE1 DDIT4 HSPA12B NARS2 WFDC1 GATAD2B SERPINB6 RAB27A ZNF160 MTHFSD INSR DOCK9 ARHGAP24 IL17D CCDC28A SRRM2 BOC ARMS2 CLHC1 CR1 ANKRD36B FBXO7 DGKB NAPRT ATP6V1E2 INPP1 TGFA ARHGEF35 ZDHHC3 KIAA0319L ZNF727 TTC39B KNOP1 ZFP14 SH3GL2 MUC15 SDK2 TAF1D SUSD3 PNPLA7 CYP4F11 CXADR DNER CYYR1 CPQ LARGE1 BTN3A3 MRPL58 RPL21 DPYSL5 BATF3 KATNB1 PAK1 WDR17 MRPL17 HTATIP2 SLC9A9 C11orf87 OR2L13 CCDC174 DRC4 NELL1 TRAPPC10 KANK4 P2RY1 MDFI POLQ DENND1A ZFHX3 OR1D2 FMOD C1QTNF7 C2orf92 SLC13A4 SFMBT2 SLC25A41 ZNF610 PKN1 PM20D1 ECI2 LRRC7 PRB3 GSTM5 OR2L3 LUC7L DTNB MRPL23 CRELD1 CAPN8 CCZ1B CD151 DNAJC15 KLRB1 SYNE1 DAB1 ARSB SLC20A2 PPFIA1 SDC2 UNK DNAAF4 CWF19L1 CENPP NPIPA5 XKR9 CLIC6 C1QTNF4 GLIPR1 UTP23 TRIM56 MRGPRE CEP170 CNBD1 SPDYA UHRF1 TSPAN2 MPZL1 BHLHE22 IL21R RWDD2B TMPRSS5 RCBTB1 PKN2 CCL2 PIKFYVE ARHGEF28 HLA-DOB COL4A2 CCR3 USF3 NPIPB2 FBXO47 ARHGAP31 METTL9 PSMD6 GSTO2 FIGN GABRB3 F11R COL5A1 MYLIP LDHC PWP2 TXNL4B RGS7 NDUFAF8 ATP10A LEKR1 DUSP19 ZNF358 PITHD1 ASPSCR1 MINAR1 PDE9A TOGARAM2 SEC22C SPATA6L LINS1 ATP8B3 ZNF713 DDX11 DNTT RIT2 PCBP3 DYNC1H1 ODF1 TBL3 PLEKHH2 MAFK SLC25A24 ARPC2 DEMA1 GPATCH11 TRIOBP HHIPL1 PPFIBP1 AXDND1 TNFRSF14 TMSB10 SLC7A13 COMMD6 FARS2 ZNF319 ARMC9 FAM174B TXNDC15 WIPF1 TMEM63C MERTK VPS53 PRB4 ZBTB32 NIPAL3 IDH1 RPL18 CD46 ILK TUFM C5orf63 RGS20 U2AF1 KCTD1 C1D SLC39A3 KIAA2012 SYN3 PDE1C RGS21 AKNA ZDHHC11 ADARB2 C1QL3 MTURN PROZ MEOX2 SLC5A9 ZC3HC1 ZDHHC2 AFTPH SUSD2 SIK1 SIRPB1 PDE6A NSF MSRB1 CPXM1 RPS26 GHRL ZNF787 AKT3 ANKRD36 CSGALNACT2 TRAPPC3L MRPL34 RB1 THTPA PTPN12 BARD1 BIVM KLHDC4 METTL21A WFIKKN1 PRSS23 ZNF208 EXOC7 GFPT1 HLA-C DAPL1 SPATA7 THRAP3 PBK ATG9B POC5 DPRX ABCB6 CEP128 KLRC2 ADAP2 KLRC3 ANKRD18B OAT RNF214 NCBP3 FAM194C SLC6A5 DYNC1I1 PLVAP ENDOD1 FABP1 CIAO3 THNSL2 QPCTL AMY2A BTNL2 SDHC DPP10 MKI67 WDR86 PAX8 CRISPLD1 ATP5ME NBPF3 METTL27 KANSL2 NPIPA8 C8orf74 GNPTAB FIGNL1 MSH4 NDUFA3 HDGFL2 ZNF397 ZNF676 GTF2H2 GLIPR1L2 NCOA1 EVL RNFT2 EFCAB9 MANEAL ARMC8 UNG SLC6A2 LMLN ZNF93 FBN2 SNORC SLC12A4 TRPM3 CRYBB1 GDPGP1 MPPE1 PDE2A RND1 RAD23B MTRF1L AP1G1 OXER1 MYO1D DBF4B FAM184A RHCE FSCB CACNB2 DYNC1LI2 FRK MED10 MDP1 MMP17 SLC13A1 RNF166 TMEM150C SLC35G5 BRINP2 ELOVL6 LAP3 ZC3H12C NOS1 KDR SMARCA4 ACE OR2A14 DRC8 OR56A3 CLDN14 RASD2 NKIRAS2 CLN8 MMP14 DTNBP1 LRMDA PIGF ONECUT1 UBR2 LSMEM1 CCDC32 SUMO3 SHQ1 CHLSN ARNT2 FZD6 KLHL1 CACNA1E OR2AK2 ADA2 TMEM176A ADAMTS9 NEUROD6 GGA1 CDH4 PFN4 SRA1 KLHL14 ZNF324 ARHGAP15 LDLRAD2 ARSI GTSE1 OIT3 CLEC18A PACRG ACAP2 C4orf51 SPDL1 EVA1B

Column: 41588_2024_2050_MOESM9_ESM.xlsx-Pericytes-Gene
Genes (171): SAMD15 DNAJC7 FCN1 KANSL1 AKR1C1 ADCY5 EPB41L4A VNN1 SNCB NFIL3 G6PC2 NEURL2 GDPD4 ANKRD30A HLA-DOB ZNF250 HBG2 NDUFA11 FZD6 ABLIM2 KDM2B MMP11 RNF138 PPP4R2 EEF1AKMT3 VPS4B ADIPOR1 TMPPE KLHDC8A LCT DHDH LDHC MSH3 WDSUB1 CHRNA9 C9orf152 SPSB3 DUXB PLEC U2AF1 OTUD4 OTOP3 MRFAP1 RELT DRAP1 KLC1 CST7 ARHGAP9 ALLC RCHY1 SNED1 ATP2B4 PLGRKT ERBB4 DNAH11 PTBP1 SYVN1 INTS14 POTEG RPS13 EPG5 REEP2 PSMA4 RREB1 SOS2 FAM174A PPM1E SPOCK1 COG6 SPAG16 PPP1R3A PIRT RASSF6 EN2 DLGAP2 PEX10 CCDC12 SPTAN1 TMEM40 ZFP1 F11 RECK TBC1D28 XRRA1 GPI BIRC2 MYOM3 MRPS31 FNDC9 SCCPDH REV3L ORC1 FAM209B LIPT2 CAMKK1 SIGLEC14 SLC6A12 MAP2K7 FDPS CTSB APPL1 TM4SF20 CD81 CNGA1 SIX3 PSMD11 NMRK2 CSNK2A2 EMP2 HAS1 TRPC6 CCT5 GAPDHS PEX26 SUPT6H DIS3L2 NCOA3 GCHFR UIMC1 NBPF26 TIAL1 LMO1 ADGRG3 TRAPPC9 COL24A1 ATP5MC1 ATP5F1A SEH1L IFIT1 MRPS9 PVALB HLA-DRB5 BATF C6orf141 CDK11B PDILT SCN10A CLPTM1 KCMF1 CCDC85B HLA-DQB1 WDR97 NDUFB9 SIRAL2 RABGAP1 PGPEP1L RAD21 MCM10 EIF4H PRSS57 IAPP ACR LKAAEAR1 IVNS1ABP IFT38 TRIM34 RAD23B TMED5 MAML3 NAT10 PPFIA1 DEAF1 SLC26A8 DNMBP RUNX1 OR9Q1 CENPP CCDC122 GET4 SERINC5 TMEM59

Column: 41588_2024_2050_MOESM10_ESM.xlsx-Astrocytes-Unnamed_2
Genes (139): MPPE1 IDH1 TAMM41 GRM7 DENND5B PLBD2 OSBPL2 RBM39 FREM2 ZNF254 MDM4 GATA2 EPDR1 KHDC1 PENK PLPP3 SIGLEC14 ITPK1 POTEJ OR7D2 LATS2 SLC7A7 KIAA0319L UBXN2A GP2 ZNF577 DMXL1 AFDN USP29 SNCA ENPP2 ANO5 MAP3K2 WDR59 ZNF608 ATXN3 SLC6A11 NAGK CDH13 MYRFL EXT2 DNAJC7 SPON2 TRIP11 GRHL3 CYP27A1 ATG9B MTUS1 PLEKHM3 TRARG1 ZSCAN31 BAIAP3 CEACAM19 FBXL7 INTS3 SLIT3 TMEM98 SLC22A7 C11orf65 HACD2 CEP112 LYPD6B MIDN OR4F17 TAGLN3 SLC30A9 RNF38 ZSCAN5A HLA-DRA FHAD1 COLEC12 SLPI C16orf95 LMX1A RDX RCAN2 CAMSAP2 KCNIP1 TMPRSS11D CSGALNACT2 CAPZB JDP2 WFDC8 EPB41L2 FAM153A AGT PDYN ABCD2 MFAP2 EIF3K ZNF521 HSPB3 CD164L2 TBCK SLC6A1 NMT1 ULK4 RFNG UBAP2L TMPRSS2 TFEB APOLD1 AKT2 STC2 CCL22 MYOZ2 THSD4 MICA BCL11B IGFLR1 TRAPPC9 SERPINB11 PCED1B ZNF683 LRCH3 ATP10B VPS8 EFR3B KNOP1 ZKSCAN3 MAP3K13 RAD51AP1 HTRA3 ECM2 FKRP DRC9 DMRT2 THNSL2 DIP2C PTEN ZMYND11 DNLZ POPDC3 SNX19 CCDC163 DNAJC27 RANBP9 ATAD2B UBASH3A

Column: 41588_2024_2050_MOESM10_ESM.xlsx-Endothelial_Cells-Gene
Genes (128): ANKRD1 SLC4A1AP GPC1 EXOC6B GALNTL5 TARM1 CCDC195 DNASE2B DRC5 NTAN1 SCUBE1 PHACTR3 RHOH TMEM230 MSANTD4 VPS28 AADAC SEC22C SLFN11 NDUFS7 GLCCI1 PPP2R5B KDF1 GLIPR1L2 P4HB SAA2 ATP6V0C UHMK1 SYPL1 GDNF KLK10 SFRP4 CHMP3 CHAD GSTT2B FBXW12 CLRN1 SIGLEC14 C4B PNPLA6 NPLOC4 MAPK8IP3 ELANE RPL23 AJAP1 LAPTM4A RAD51AP1 SNX19 PNLIP FBXL3 SYNM OLA1 SPACA1 CLYBL CPSF7 HEMGN HJURP L3MBTL3 BIK EPHB4 NCK2 CRH PROSER2 DDR2 MCL1 NAV3 TPTE2 CCDC116 LBP CCZ1B CCDC92 ATF7IP2 PALLD EFCAB14 CACNG5 GRIN3A PRR27 SLC35D1 TUBB8 TTC29 IFI27 RPL31 OR56A3 MAP3K21 FPR2 TREH OR2AJ1 LRP11 BRMS1L CCNI HES2 XKR5 TTLL12 GATAD2B MPIG6B BANF2 TMEM245 BTBD10 LEMD3 LMOD2 CSNK2A2 CHTF18 GOLGA6L9 ZNF33A NLRP11 NDUFB4 ATP5MGL DSC3 CALR3 ATP4A CLEC10A TM4SF1 HPD STOX2 PPM1K SLC17A9 RASSF10 TAL1 LRRC53 BHLHA9 XRRA1 TRAP1 CCNC PADI1 GALNT17 OVCH2 PLIN2 KLRG2

Column: 41588_2024_2050_MOESM10_ESM.xlsx-Excitatory_Neurons-Gene
Genes (264): LAIR1 DBF4B SLIT1 RAB1A CLDN20 COL3A1 STRA6 SPTB NAPSA PRSS54 MYDGF RDH13 CHAF1A C4B SUSD4 CACNG6 HLA-DMB EWSR1 CCL3 EVC2 AKAP3 UPK3B CASP1 USHBP1 KAT7 DDX51 RGS7BP GLT8D2 IGFALS POLDIP2 MXRA7 GYPC RHBDL3 NXPE3 KIF11 AFG2B APOBEC3D TNFRSF19 ZNF135 POP1 GLUD1 DPPA3 OMG ZNF397 MYADML2 OR2J2 CD200R1 TBC1D9B RSPH3 KIAA0408 MICAL1 TNS3 SLC39A8 RASL11A UCN3 C1QA DCAF6 LAD1 PHACTR2 CLEC3A GLB1L3 UGT3A1 CD300E PLA2G2C IL17RB ACTA2 FAM181A PDZD9 TOR4A CYP4F2 TRIOBP RNFT2 TAMM41 OR7D2 UPK1A UQCRC2 MSX2 TSHZ2 DHFR GALM STRN3 F2R GTPBP10 SNX19 LGR5 SACK1H OR2D3 LY6G6C CNOT8 SUZ12 CNTNAP3 TNFRSF11A MRPL42 FAM194C SFXN2 RAX2 ANKK1 NSF ADAMTS17 DCHS1 ZNF668 TSSK4 SMIM1 PARD6G CALB2 CPXM1 MUC6 NPIPA5 TBX5 UNC13C BAALC PEG3 ACOT4 AIF1 RAB27A RPA2 P2RX2 MRPL41 ITLN1 SGF29 CPT2 ZNF117 UHRF2 HIGD1A SCG2 PM20D1 PIP SCIMP CARNS1 CD3D UBE2F ZNF589 LIN28B EPB41L5 GABARAP TRIAP1 IPO8 ATP6V0A4 KLK10 SLC25A34 TAX1BP3 MTCH2 PYROXD2 OR8G5 WNT5A CCL5 HSD17B13 HLA-DRB5 EPN3 TBXA2R ADGRF4 XCL1 CATSPERH COL9A3 SLC67A1 C5orf63 BTNL9 ZNF793 CCN1 MRAS KNOP1 KANSL1 ZNF770 ASB5 CENPM VPREB3 RAG2 CLEC2A CFAP300 SETD6 BCO2 LCN8 EEF1AKMT3 YIPF3 EVL LMX1A OOSP4B TFDP1 NDUFV3 DEPDC7 LIPI CCDC61 CFI FARS2 CDKN2A UGT1A1 WDR5B MEIS3 SLC71A1 MRPL52 TBX4 ZNF782 SIX3 EHBP1 CKS2 CCAR2 MAPK13 SPICE1 LHX2 HSPA6 OR51M1 NES APOE SPDYE2 MYT1L TMEM220 LPAR3 MUC5AC DSC1 ADAM28 BCAS4 KANK3 CENPO POLR2J2 SNRPN BIN3 EDF1 SACK1C MTRF1L IRGQ TBCEL ZDHHC20 NECAB1 KIF6 BCL6B HLX SURF2 PPP6R1 FAM153A SENP6 HLA-DMA GFRA1 TNFSF13B LGALS3BP KCNV2 FUOM CYP21A2 APEH ADAMTS9 TATDN3 CHAD SLC15A4 STEAP3 MUC5B TMPRSS7 CYB561 GBP1 GCM2 C1QBP AP3D1 IDO2 FOXD4L1 TNFRSF18 POLR1A ERI3 UBQLN3 ABLIM2 HLA-DQB2 KLHDC4 ST3GAL4 CLMN DEAF1 MAP2K6 LDHAL6A

Column: 41588_2024_2050_MOESM10_ESM.xlsx-Inhibitory_Neurons-Gene
Genes (129): PCDHA9 PSORS1C1 SPON2 XYLT2 ADGRE2 TLE7 COL6A5 TPPP2 DTD2 RPS18 OXER1 LINGO3 ULBP3 OR7D4 L1TD1 MTCH2 ARHGAP24 DEFA5 PPP2R5D FBXW4 TAF1B CYBA MRPL41 NFATC1 GABRB1 SOD3 TGFB1I1 CFH CCDC40 CREBL2 LPIN1 CYB561 TCF19 GSTA4 COPS7B NSF ADAMTS20 SYN2 EDF1 GPR78 JUNB ROPN1 OR1F1 HRAS SPDYE2 NLK CENPO TRIM31 KANK3 NAPRT CLEC2A SOD2 SLC25A52 ADAT3 YPEL3 GRAMD1B PAPSS2 SLFN14 GHRHR KLRC2 TMEM52B OR2W3 GBP1 DRD1 GSTM5 ZNF234 AVP DNAJC15 WNT4 MOB2 HLA-C BAHD1 USP42 NPIPA5 ODF4 OPN4 SLC9D1 CFHR4 RHD FCN1 CYP2A13 CDH26 WDR38 COX8C TRIL CIMIP1 FIGNL1 C4B FBLN1 OR7A17 VNN2 CKS2 ENTPD3 WFDC10B OSBPL6 SLC25A47 ITLN1 OR7D2 ITGA1 TBC1D3F MICB HSP90B1 PCDHB2 ZNF846 PPP1R3A RSRP1 GCAT MSANTD1 SLC22A31 GABARAP TNNI3 OCSTAMP MEIOB NEK1 SPINK9 ESPNL KTN1 TRIM44 COX6C C19orf25 BICC1 KNOP1 AQP7 FAM120B LPAR3 CLPTM1 EPPIN C1QTNF9 UGT1A8

Column: 41588_2024_2050_MOESM10_ESM.xlsx-Microglia-Gene
Genes (120): ABRACL NAA20 BACH1 DDX60L OR7D2 ZDHHC14 MYB GNAT3 CFAP144 EVI5 RFFL MROH2A ABL1 FAM133B TRAK2 SMC3 ZC3H7A MDK IGFL4 TNR LAIR1 MON2 IL1RAP RPE65 LURAP1L RSRC2 TMEM8B KLRC2 ALOXE3 DERL2 NPIPB2 HPS3 SEMA4D CHST8 C16orf78 SPACA3 HEPACAM2 MANSC4 OTOP3 CAMKMT TRRAP ATP5F1A M6PR BRD10 TRIB3 TAF1D PRMT2 CHD5 FOXJ1 DENND4C LDHAL6B XRRA1 GSTM1 MUC22 TRPM2 SERPINB6 TGM4 BEST4 SPATA12 PIK3C3 SNW1 MAB21L2 POU5F1 SMAD1 PITPNB ZNF280A TH PTX3 NPAS3 ANTXR1 NMBR USP53 SNX2 NHERF4 EDAR MYLK2 ZFP57 HLA-B PCNX1 TECTB ZNF679 ZNF773 ONECUT2 HOXD1 UNK CXCL9 MTMR14 EGF TOMM20L CNTLN SOHLH1 PWP2 MTMR10 CYP11A1 DST BTNL2 MYH8 AGTR1 RIMS2 KLRF2 CCL25 ESCO2 PLGRKT MYOM3 MAPK1 SLTM TBX4 MYO15B TPPP2 DYNC1H1 DTNB PRLHR CD4 SPOCD1 HES5 ARHGEF16 PON3 TMEM168 CELA2A ST8SIA2
